Paper: PMC11116364
Source: Rummagene, which extracts columns of genes from supplementary tables. Genes are given as human symbols even where the study used another organism, and not in the table's order.

Column: 18_2024_5261_MOESM10_ESM.xlsx-Table_S4-Unnamed_3
Genes (171): ABCB10, ADCY9, AHRR, ANKRD33B, ANKRD9, ARFGEF1, ARID3A, ASAP1, ATP2A2, ATP5F1D, ATXN1, BASP1, BCOR, BDNF, BPTF, BRI3BP, BTBD1, BTG1, C8orf82, CAB39, CASZ1, CDT1, CDV3, CEBPA, CENPV, CERS2, CHCHD10, CHST11, CITED4, CLCN7, CMIP, CNIH3, COL23A1, CSK, CYBA, DCAF10, DISP2, DMD, DUSP7, EFHD2, EIF3B, EIF4E3, EIF4EBP2, EIF4G3, EMILIN2, ENTREP3, EPN1, EXOSC3, FASN, FBXL6, FBXO45, FMNL1, FMR1, FUT4, GFI1, GLRX3, GNAQ, GNAS, GPR160, GRAMD1A, GRK2, GSG1L, GSPT1, H1-10, H1-4, HIPK1, HLX, HMGB3, HMGN1, HNRNPAB, HNRNPL, HOMER3, IL17RA, IRS2, IRX3, JPH3, JUND, KLF13, KMT2B, LARP1, MAPKAPK2, MARK2, MBD2, MCL1, MED13, MEF2D, MRPL23, MSL1, MT-ND4, NACC1, NADK2, NCOR2, NFYB, NME4, NR2F6, NSMF, OAF, PABPC4, PANK3, PBX3, PDCD2, PDCD6, PDE7A, PDS5A, PHLPP1, PIWIL4, PLPPR3, PLXND1, PODXL2, PPP1R14B, PPP1R27, PPP1R9B, PPP2CB, PPP2R5A, PPP4R3A, PRRG4, PTBP1, QKI, RAB11FIP3, RAB21, RBCK1, RBPJ, RECQL4, RNF11, RPS16, RPS29, RUNX1, RUNX2, SAMD1, SAPCD2, SCAF1, SCRIB, SDK1, SET, SETD3, SFPQ, SH2B3, SLC52A2, SLC9A3, SMAP2, SPI1, STIM1, STK11, SUN2, TACC1, TAF10, TAF1D, TCF20, TM9SF3, TMEM165, TNKS2, TNRC18, TOR4A, TPM2, TRIR, TXNDC5, UBE2E3, UBE2J1, UBE2R2, UBE2S, UNC93B1, VKORC1L1, VLDLR, WDR26, WDR53, WNK1, XBP1, YME1L1, ZFHX3, ZIC2, ZNRF2

Column: 18_2024_5261_MOESM10_ESM.xlsx-Table_S4-Unnamed_8
Genes (157): APOE, ARID1A, ARL4C, ATP13A3, ATP2A2, ATP5MF-PTCD1, BASP1, BCL2L2-PABPN1, BDNF, BRD9, C8orf82, CAB39, CAMSAP1, CASZ1, CHSY1, CIC, CITED4, CLCN7, CPEB2, CPSF4, CTSZ, CYBA, DGAT1, DISP2, EGR3, EIF4E3, EIF4EBP2, EP300, EPC2, ERMP1, EXOC3, FAM20C, FASN, FEZ2, FEZF2, FMNL1, FOXO3, FTL, GLMN, GLRX3, GNAQ, GPBP1L1, GRK2, GSG1L, GSK3A, GTPBP2, H1-10, HAPSTR1, HDAC4, HIPK1, HIVEP3, HMGB3, HMGN1, HNRNPA3, HSP90AB1, HTATSF1, IKZF1, IQGAP1, IRS2, ITPRIPL2, JPH3, JUND, LACTB, LARP1, LEMD2, LPAR2, MAP3K5, MAPKAPK2, MARCKS, MBD2, MCL1, MED13, METRNL, MFSD12, MOSMO, MSL1, MT-ND4, MT-ND5, MT-ND6, N4BP1, NCOR2, NES, NFYB, NIBAN2, NOS1, ORMDL3, PABPN1, PANK3, PARP10, PBX3, PDGFA, PGAP6, PHF10, PHLDA1, PHLPP1, PIAS4, PMEPA1, PPP1R12C, PPP2CB, PPP2R5A, PPP6R1, PRDM15, PRPF38B, PTCD1, PTP4A2, QKI, RBCK1, RBM47, RCC1, RGPD5, RLF, RNF213, RPS16, RPS2, RPS29, RPS6KA6, SACK1H, SAP30L, SCO2, SDK1, SET, SETD3, SF3A2, SLC9A3, SMAP2, SOD2, SOS1, SPI1, SPNS2, SRF, SSBP4, SYN1, TAB2, TAF10, TAF1D, TESK1, TIMP1, TM9SF3, TNS3, TOP2B, TPGS1, TPM2, TRIR, TYMP, UBE2E2, UBP1, UGCG, USP8, USP9X, VKORC1L1, WAC, WNK1, XBP1, ZBTB10, ZFP91, ZNF12, ZNF787

Column: 18_2024_5261_MOESM10_ESM.xlsx-Table_S4-Unnamed_13
Genes (135): ABCB10, ANKRD33B, APOE, ASAP1, ATP10A, ATP11C, ATP13A3, ATP2A2, ATXN1, B4GALT5, BCL2L2-PABPN1, BDNF, BMAL2, BRD9, BRI3, BTG1, CAB39, CASZ1, CFLAR, CHSY1, CITED4, CPEB2, CREG1, CSK, CTSB, CTSZ, CUL3, CYBA, DMD, EIF4EBP2, EPC2, EXOC3, FAM20C, FMNL1, FMR1, FOXB2, FOXP1, FTL, GCH1, GLRX3, GNAS, GRK2, GSG1L, HAPSTR1, HCN1, HDAC4, HIVEP3, HOMER1, ICAM1, IKZF1, IRS2, ITPRIPL2, JPH3, JUND, KDM6B, LACTB, LARP1, LGMN, MAPKAPK2, MARCKS, MBD2, MCL1, MED13, METRNL, MFSD12, MRPL23, MSL1, MT-ND5, MT-ND6, N4BP1, NCOR2, NECTIN2, NFYB, NINJ1, OGFRL1, PABPN1, PANK3, PARP10, PDCD2, PDGFA, PGAP6, PIP4K2A, PLEKHO1, PLXND1, PPIG, PPP1R12C, PPP2CB, PPP2R5A, PRDM15, PTP4A2, QKI, RCC1, RGPD5, RHBDF2, RNF19B, RNF213, RPS2, RPS29, RPS6KA6, RUNX3, SACK1H, SCAF8, SCO2, SET, SFPQ, SLC15A3, SMAD4, SMAP2, SPI1, SSBP4, STUB1, TAB2, TACC1, TAF10, TAF1D, TESK1, TIMP2, TM9SF3, TNFAIP2, TNS3, TPGS1, TRIR, TYMP, UBE3C, UGCG, UNC93B1, VEGFC, VKORC1L1, WAC, WNK1, XBP1, XPO6, ZFHX3, ZMIZ1, ZNRF2

Column: 18_2024_5261_MOESM10_ESM.xlsx-Table_S4-Unnamed_18
Genes (139): ABCB10, ABHD12, APOE, ARL4C, ARMH1, ATP13A3, ATP2A2, ATP5MF-PTCD1, BCL2L2-PABPN1, BST2, CAB39, CASZ1, CFL1, CHSY1, CLCN7, CNOT11, COL6A1, CPSF4, CTSZ, CYBA, DGAT1, E2F3, EGFL7, EPC2, ERMP1, ESYT2, FAM20C, FAM89B, FN1, GRK2, GSG1L, GSK3A, GTPBP1, HAPSTR1, HGH1, HLA-B, HMGB3, HNRNPA3, HOMER1, HOOK3, HSP90AB1, IFI6, IKZF1, IL4I1, ITGA3, ITPRIPL2, JAG2, JOSD1, JPH3, JUND, KCNAB2, KHDRBS2, KIAA2013, LACTB, LARP1, LGMN, LRP10, MBD2, MCL1, MED13, METRNL, MFSD12, MPRIP, MRPL3, MRPS6, MSL1, MSL2, MT-ND5, MT-ND6, MYH9, N4BP1, NCOR2, NES, NFYB, NIBAN2, NLK, OAZ1, PABPN1, PANK3, PDGFA, PHLDA1, PIK3R1, PLD3, PPCS, PPP1R12C, PPP2CB, PPP2R5A, PRDM15, PRPF38B, PTCD1, PTMA, QKI, RAB21, RASA1, RLF, RNASET2, RNF170, RPL13A, RPS2, RPS29, RUNDC1, SACK1H, SET, SHB, SLC15A3, SLC5A3, SMARCA4, SNRNP70, SNX32, SPI1, SPNS2, SRF, SRSF9, STUB1, SUN2, SURF1, SYN1, SYNM, TAB2, TACC1, TAF10, TAF1D, TIMM29, TIMP1, TM9SF3, TMEM107, TMEM203, TNS3, TPM4, TRIR, UBE2Q1, UGCG, VIM, WAC, XBP1, ZBTB10, ZCCHC3, ZFHX3, ZNRD2
